Paper: PMC11118424 (part 9 of 10)
Source: Rummagene, which extracts columns of genes from supplementary tables. Genes are given as human symbols even where the study used another organism, and not in the table's order.

Column: media-1.xlsx-UpsetR_results-Unnamed_2
Genes (2326): A2M AARS1 AARSD1 ABCC1 ABCC4 ABCD3 ABCE1 ABCF2 ABHD14B ABHD16A ABI1 ABI3BP ABLIM3 ABR ACAA1 ACAA2 ACADL ACADVL ACAT1 ACAT2 ACLY ACO1 ACO2 ACOT13 ACOT2 ACOT7 ACOT9 ACOX1 ACP1 ACSL3 ACSS2 ACTA1 ACTC1 ACTN1 ACTN2 ACTN3 ACTN4 ACTR1A ACTR1B ACTR3 ADAM10 ADAM11 ADAM23 ADAMTS1 ADAMTS13 ADAMTS2 ADAMTS5 ADAMTSL1 ADAMTSL4 ADCY1 ADCY9 ADCYAP1 ADCYAP1R1 ADD1 ADD3 ADGRG1 ADGRL2 ADI1 ADIRF ADK ADPGK ADRM1 ADSS2 AEBP1 AFAP1 AFG3L2 AFP AGK AGL AGPAT1 AGPS AGRN AHCY AHCYL1 AHNAK AHSA1 AHSG AIDA AIFM1 AIMP1 AIP AK1 AK2 AK3 AK4 AKAP12 AKAP5 AKR1A1 AKR1C1 AKR1C3 AKR7A2 AKT1 ALAD ALB ALCAM ALDH16A1 ALDH18A1 ALDH1B1 ALDH1L1 ALDH1L2 ALDH3B1 ALDH4A1 ALDH7A1 ALDOA ALDOB ALG5 ALOX12 ALPL AMD1 AMPD2 ANGPT1 ANGPTL2 ANGPTL4 ANGPTL6 ANK1 ANKFY1 ANKRD13A ANKRD24 ANKRD28 ANKRD45 ANKS1B ANO6 ANP32B ANPEP ANTXR1 ANTXR2 ANXA1 ANXA2 ANXA4 ANXA5 ANXA6 AP1B1 AP2A1 AP2A2 AP2B1 AP2M1 AP3B1 AP3B2 AP3M2 AP3S1 APBB1IP APCS APEH APLNR APMAP APOA1 APOBR APOC1 APOC3 APOE APOF APOL1 APOL2 APOM APOO APPL2 AQP4 ARAF ARAP1 ARC ARCN1 ARF4 ARF6 ARFGAP1 ARFGAP2 ARG1 ARHGAP17 ARHGAP26 ARHGAP35 ARHGAP4 ARHGAP45 ARHGAP6 ARHGDIA ARHGDIB ARHGEF1 ARHGEF10 ARHGEF17 ARIH1 ARL15 ARL3 ARL6IP4 ARL6IP5 ARPC1B ARPC2 ARPC3 ARPC4-TTLL3 ARPC5 ARRB1 ASAH1 ASAP1 ASL ASMTL ASNS ASPH ASS1 ATAD3A ATAD3B ATCAY ATG3 ATIC ATL3 ATOX1 ATP11B ATP11C ATP13A1 ATP13A3 ATP1A1 ATP1B3 ATP2A3 ATP2B1 ATP2B4 ATP2C1 ATP5F1A ATP5F1B ATP5F1C ATP5F1D ATP5IF1 ATP5MF-PTCD1 ATP5MG ATP5MJ ATP5PB ATP5PD ATP5PF ATP5PO ATP6V0A1 ATP6V0D1 ATP6V1B2 ATP6V1H ATP8A1 ATRN ATXN10 ATXN2 B2M B4GALT1 BABAM1 BAG2 BAG3 BAG5 BAG6 BAIAP2 BAIAP2L1 BAK1 BAX BBOX1 BCAP29 BCAP31 BCAT2 BCS1L BDH2 BDNF BEX4 BICD2 BID BLVRB BPNT1 BRD10 BRK1 BSG BSN BST1 BTF3 BTK BTN2A1 BZW1 C11orf68 C12orf75 C1GALT1C1 C1QA C1QB C1QBP C1QC C1QTNF5 C1R C1S C2CD4C C3 C4A C4B C4BPA C4BPB C5 C6 C6orf120 C7 C8A C8B C8G C9 CA13 CA2 CA3 CA4 CA8 CACHD1 CACNA2D1 CACNG3 CACNG8 CACYBP CADM1 CADM2 CADM3 CALCOCO2 CALD1 CALR CALU CAMK1 CAMK2D CAMK4 CAMKK2 CAMP CAND1 CANX CAP1 CAP2 CAPG CAPN2 CAPRIN1 CAPS CAPZB CARM1 CARMIL1 CARS2 CARTPT CASP3 CAST CAV1 CAVIN1 CAVIN2 CAVIN3 CBFB CBLN4 CBR1 CBS CCDC25 CCDC47 CCDC85B CCL5 CCN1 CCNYL1 CCT2 CCT3 CCT5 CCT6A CCT8 CD109 CD180 CD200 CD226 CD248 CD34 CD36 CD37 CD40 CD44 CD47 CD5L CD9 CD99L2 CDC42 CDC50A CDH10 CDH11 CDH13 CDH2 CDH20 CDH5 CDH6 CDH8 CDIPT CDK5 CDK5RAP3 CELF5 CEMIP CEMIP2 CEND1 CEP63 CERCAM CERT1 CETP CFDP1 CFH CFHR1 CFHR2 CFHR3 CFHR5 CFL1 CFL2 CFP CGGBP1 CHCHD3 CHGA CHIA CHML CHMP1A CHMP3 CHMP4B CHMP6 CHORDC1 CHP1 CHST6 CHUK CIAO1 CIAO2B CIB1 CISD2 CKAP4 CKB CLDN10 CLDN3 CLDN5 CLDND1 CLEC11A CLEC1B CLIC1 CLIC4 CLINT1 CLIP1 CLMP CLPTM1 CLTA CLTB CLTC CLU CMBL CMIP CMPK1 CMTM5 CNBP CNDP1 CNN2 CNN3 CNOT12 CNP CNRIP1 CNTN1 COA7 COASY COL10A1 COL11A1 COL1A1 COL1A2 COL23A1 COL25A1 COLEC10 COLEC11 COLGALT1 COMMD8 COMP COMT COPA COPB1 COPB2 COPE COPS2 COPS3 COPS4 COPS5 COPS6 COPS7A COPS7B COPS8 COPZ1 CORO1A CORO1B CORO1C CORO6 CORO7 COTL1 COX4I1 COX5B COX6B1 COX7A1 COX7A2L COXFA4 CP CPLX1 CPN1 CPNE3 CPNE5 CPNE8 CPNE9 CPT1A CPT2 CRABP1 CRACDL CRAT CRELD1 CRH CRIP2 CRTAC1 CRTAP CRYAB CRYL1 CRYZ CS CSDE1 CSE1L CSK CSNK2B CSRP1 CST3 CSTA CSTB CTBP2 CTDSP1 CTHRC1 CTNNA1 CTNND1 CTPS1 CTPS2 CTSA CTSB CTSL CTSS CTSZ CTTN CUL2 CUL3 CUL4B CUTA CXCL14 CXCR4 CYB561 CYB5B CYB5R3 CYBB CYC1 CYCS CYFIP1 CYP1B1 CYP4F11 CYP51A1 DAB2 DAD1 DAG1 DAP3 DARS1 DBI DBN1 DBNL DCAF7 DCPH1 DCTN1 DCTN2 DCTN5 DDAH1 DDAH2 DDB1 DDR2 DDT DDX1 DDX19B DDX3X DDX3Y DDX5 DECR1 DECR2 DEK DENND3 DENND4C DERA DERL2 DGKA DGKB DGKG DGKH DHCR7 DHRS7 DHX29 DIAPH1 DLAT DLD DLG1 DLG4 DLGAP1 DLGAP2 DMBT1 DNAJA2 DNAJB11 DNAJB4 DNAJC10 DNAJC12 DNAJC13 DNAJC5 DNAJC7 DNASE1L1 DNM1 DNM2 DNPH1 DOC2B DOCK11 DOCK2 DOCK7 DOK2 DOK3 DPM1 DPP3 DPP4 DPP6 DPP9 DPYD DPYS DPYSL2 DPYSL3 DRC4 DRG1 DSC1 DST DSTN DTNA DTYMK DUSP23 DUSP26 DYNC1H1 DYNC1I2 DYNC1LI2 DYNLL1 DYNLT1 ECE1 ECH1 ECHDC1 ECHS1 ECM1 ECPAS EDC4 EEA1 EEF1A1 EEF1D EEF1G EEF2 EFEMP1 EFEMP2 EFHD2 EFNA3 EGFR EHBP1L1 EHD2 EHD3 EHD4 EIF1AY EIF2B1 EIF2B3 EIF2B4 EIF2S2 EIF2S3 EIF3A EIF3B EIF3C EIF3D EIF3E EIF3F EIF3H EIF3K EIF3M EIF4A1 EIF4G3 EIF5 EIF5A EIF5B EIF6 ELK1 ELMO1 ELMO2 ELMOD1 ELMOD2 ELOB ELOC EMC1 EMC2 EMC3 EMC7 EMILIN1 EML2 EML3 EML4 ENAH ENC1 ENDOD1 ENTPD2 EPB41L2 EPB41L3 EPHA2 EPHX1 EPN1 EPRS1 EPS15 EPS8 EPS8L2 ERBIN ERGIC1 ERGIC3 ERLIN1 ERLIN2 ERO1A ERP29 ERP44 ESAM ESYT1 ETFA ETFDH EVA1B EXOC3 EXOC4 EXOC5 EXOC7 EXT1 EZR F10 F11 F11R F13A1 F2 F2R F7 FABP1 FABP5 FABP7 FAF2 FAH FAM107A FAM114A1 FAM120A FAM162A FAM162B FAM199X FAM3C FAP FARSA FARSB FASTKD4 FBLN1 FBP1 FBXL16 FCER1G FCGBP FCGR2C FCN2 FCN3 FECH FERMT2 FERMT3 FGA FGB FGF1 FGG FGL2 FH FHL1 FHL2 FHL3 FHOD1 FIS1 FKBP10 FKBP11 FKBP2 FKBP3 FKBP4 FKBP9 FKRP FLII FLNB FLNC FLOT1 FLOT2 FLT1 FMNL3 FMOD FN3K FN3KRP FOCAD FOXRED1 FRMD6 FRMD8 FRZB FSCN1 FST FSTL1 FTL FYB1 FYN G3BP1 GABBR1 GABRA1 GABRG2 GADD45GIP1 GALK1 GALNT1 GALNT2 GALNT5 GANAB GAP43 GAPVD1 GAS7 GBA1 GBE1 GBP1 GC GCA GCDH GCLM GCN1 GDF10 GDI1 GDI2 GET3 GFAP GFM1 GFPT1 GFRA2 GFUS GGT1 GID4 GIPC1 GIT1 GJA1 GJB6 GK GLG1 GLIPR1 GLOD4 GLRX GLRX3 GLS GLS2 GLTP GLUD1 GMDS GMFB GMPR GNA11 GNA15 GNAI1 GNAI3 GNAQ GNAS GNAZ GNB4 GNB5 GNE GNG12 GNG13 GNG3 GNL1 GNPNAT1 GOLGA3 GOLM1 GOLPH3 GOT1 GP1BB GP5 GP6 GP9 GPC4 GPC5 GPI GPLD1 GPNMB GPR108 GPRC5B GPS1 GPX1 GPX3 GPX8 GRB2 GRHPR GRIA2 GRIA3 GRIA4 GRK6 GRN GRPEL1 GSDME GSN GSPT1 GSS GSTK1 GSTO1 GSTP1 GTPBP2 GUCY1B1 GUK1 GYG1 GYG2 GYPC H2BC11 HABP2 HACD3 HACL1 HACL2 HADH HADHA HADHB HAPLN1 HARS1 HAS1 HBA1 HCN1 HDGF HDLBP HEATR5A HEBP1 HEBP2 HECTD3 HEPACAM HERC1 HERC4 HEXA HEXB HGF HGFAC HIBADH HIBCH HINT1 HINT3 HK1 HK2 HLA-B HLA-DRA HLA-DRB1 HM13 HMGCS1 HMGN2 HMGN5 HMOX2 HNMT HNRNPAB HNRNPC HNRNPD HNRNPF HNRNPH1 HNRNPH3 HNRNPK HNRNPL HNRNPM HNRNPR HOMER1 HP HPCA HPCAL1 HPR HPSE HSD17B10 HSD17B11 HSD17B12 HSD17B4 HSDL2 HSP90AA1 HSP90AB1 HSP90B1 HSPA2 HSPA4 HSPA5 HSPA8 HSPA9 HSPB1 HSPB2 HSPB6 HSPB8 HSPBP1 HSPD1 HSPH1 HTATIP2 HTR2A HTRA1 HTT HUWE1 HVCN1 HYCC1 HYOU1 IARS1 IARS2 ICA1 ICAM1 IDE IDH1 IDH3A IDH3B IER3IP1 IFI30 IGBP1 IGF1 IGF2 IGF2BP2 IGF2R IGFALS IGFBP2 IGFBP5 IGFBP6 IGLL5 IGLON5 IGSF9B IKBIP IKBKB IKBKG IL1RAP IL6ST ILK IMMT IMPDH1 IMPDH2 INHBC IPO4 IPO5 IPO7 IQGAP1 IQGAP2 IQSEC3 IRGQ ISLR ISOC2 IST1 ISYNA1 ITGA1 ITGA2B ITGA3 ITGA4 ITGA5 ITGA6 ITGA7 ITGAL ITGAX ITGB1 ITGB2 ITGB3 ITGBL1 ITIH2 ITIH3 ITIH4 ITPA ITPKA ITPKB ITPR2 ITPRID2 IVD JAK1 JAM3 JCHAIN KALRN KARS1 KCNA3 KCNB1 KCNB2 KCNH1 KCNIP4 KCNJ4 KCNMA1 KDSR KHDRBS1 KIAA0513 KIAA1549L KIDINS220 KIF13B KIF23 KIF2A KIF5B KLC2 KLHL3 KLKB1 KPNA3 KPNA4 KPNA6 KPNB1 KRT14 KRT6A KRT7 KYAT3 L3HYPDH LACTB LAMA1 LAMB1 LAMP1 LAMP2 LARS1 LASP1 LBP LCP1 LDHA LDLR LEPROT LGALS1 LGALS3 LGALS3BP LHFPL2 LIMA1 LIMS1 LIMS2 LIN7A LINGO1 LLGL1 LMAN1 LMAN2 LMBRD2 LMCD1 LMF2 LMNA LMNB1 LMO7 LNPEP LNPK LOC102724971 LONP1 LOX LPAR1 LPIN1 LPL LPP LRBA LRCH3 LRP1 LRPAP1 LRPPRC LRRC17 LRRC4B LRRC59 LRRC73 LRRC75A LRRTM3 LRRTM4 LRSAM1 LRTM2 LSM12 LSP1 LTA4H LTBP1 LTF LUC7L3 LUM LY6G6F LYN LYPLA1 LYPLAL1 LYZ LZIC LZTS1 M6PR MACF1 MAGT1 MAN1A1 MAN2C1 MANF MAOB MAP1A MAP1B MAP1LC3B2 MAP2K1 MAP2K2 MAP3K10 MAP3K5 MAP4 MAP4K2 MAP4K4 MAPKAPK2 MAPRE2 MAPT MASP1 MASP2 MAT2A MATN2 MBOAT2 MBOAT7 MCCC2 MCTP1 MCTS1 MCU MDH1 MDH2 MDK MEAK7 MECR MED17 MELTF MET MFAP2 MFF MFSD1 MFSD2B MICAL2 MICALL2 MICOS10 MICOS13 MID1IP1 MIEF1 MIF MIMS1 MINDY1 MINK1 MITD1 MLC1 MLEC MLIP MMRN1 MMS19 MOGS MPDU1 MPIG6B MPRIP MPZ MRC2 MRGPRF MRPL1 MRPL21 MRPL3 MRPL44 MRPL47 MRPL49 MRPS14 MRPS16 MRPS22 MRPS9 MSN MSR1 MST1 MT-CO1 MT-CO2 MT-ND2 MT-ND4 MT-ND5 MT1F MTCH1 MTCH2 MTDH MTHFD1L MTHFD2 MTOR MTPN MTTP MTX2 MTX3 MVP MXRA7 MXRA8 MYADM MYCT1 MYDGF MYG1 MYH14 MYH7B MYL12A MYL6 MYLK MYO10 MYO1B MYO1C MYO1D MYO1E MYO6 MYO9B MYOF NAA10 NAA15 NAA35 NACA NADK2 NAGK NANS NAP1L4 NAPG NAPRT NARS1 NBEAL2 NBL1 NCALD NCAM1 NCDN NCEH1 NCK2 NCKAP1 NCKAP1L NCLN NCSTN NDP NDUFA10 NDUFA12 NDUFA13 NDUFA2 NDUFA3 NDUFA5 NDUFA6 NDUFA7 NDUFA8 NDUFA9 NDUFAF4 NDUFB10 NDUFB11 NDUFB2 NDUFB3 NDUFB4 NDUFB5 NDUFB6 NDUFB7 NDUFB8 NDUFB9 NDUFC1 NDUFC2 NDUFS1 NDUFS2 NDUFS3 NDUFS4 NDUFS6 NDUFS7 NDUFS8 NDUFV1 NDUFV2 NECAB1 NECAP2 NECTIN2 NEDD8-MDP1 NEK6 NEK7 NEK9 NES NFKB2 NFS1 NGEF NHERF1 NIBAN1 NIBAN2 NIPSNAP3A NLGN4Y NME1-NME2 NME3 NNMT NNT NOG NOMO1 NONO NPC1 NPC2 NPEPPS NPLOC4 NPM1 NPTN NPTX2 NQO1 NRAS NRDC NRGN NRIP2 NRN1 NSF NT5DC3 NTMT1 NTN1 NTN3 NUCB1 NUCB2 NUCLEOLIN NUDC NUDT14 NUDT16 NUDT5 NUMB NUP93 NWD2 OAS3 OAT OGDHL OLA1 OLFM1 OLFM2 OLFM3 OLFML3 OMD OPA1 OPCML OPTN OR1M1 ORAI1 OSBP OSBPL8 OSTC OSTF1 OTUB1 OXA1L OXCT1 OXSR1 P2RX1 P3H1 P3H3 P3H4 P4HA1 P4HA2 P4HB PA2G4 PABPC1 PABPC4 PACSIN1 PACSIN2 PACSIN3 PADI2 PAFAH1B1 PAFAH1B2 PAFAH1B3 PAICS PAK2 PALLD PALM2AKAP2 PAPSS2 PARK7 PARP4 PARVA PARVB PARVG PBDC1 PBLD PBXIP1 PC PCBD1 PCBP1 PCBP2 PCK2 PCLO PCMT1 PCNA PCNP PCOLCE2 PCP4 PCSK1 PCYOX1 PCYOX1L PDCD10 PDCD6IP PDE4A PDE5A PDGFRA PDGFRB PDHA1 PDHB PDHX PDIA3 PDIA4 PDIA6 PDK3 PDLIM2 PDLIM4 PDLIM5 PDS5A PDS5B PDXK PDYN PDZD2 PEA15 PEBP1 PECAM1 PEF1 PELO PEPD PEX11B PF4V1 PFDN1 PFDN2 PFDN5 PFKL PFKM PFN1 PFN2 PGAM1 PGAM2 PGK1 PGLS PGM1 PGM3 PGP PGRMC1 PGRMC2 PHACTR1 PHB1 PHB2 PHF24 PHGDH PHLDB1 PHPT1 PHYHD1 PI16 PI4K2A PICALM PIEZO1 PIGR PIGS PIK3CB PIK3CG PIK3R1 PIK3R4 PIP4P2 PITRM1 PKM PKN1 PLA2G4A PLAA PLAUR PLBD2 PLCB1 PLCB4 PLCD1 PLCD3 PLCG2 PLCL2 PLD3 PLEC PLEK PLEKHA7 PLIN3 PLIN4 PLOD1 PLOD2 PLOD3 PLP2 PLPP3 PLS3 PLSCR1 PLSCR4 PLTP PLXDC2 PLXNA1 PLXNA4 PLXNB1 PLXND1 PMM2 PMPCB PMVK PNPLA6 PODXL PON1 PON2 POR POTEF PPA1 PPA2 PPARD PPBP PPEF1 PPFIBP1 PPIA PPIB PPIC PPP1CB PPP1R12A PPP1R14C PPP1R18 PPP2CB PPP2R1A PPP2R5C PPP2R5D PPP2R5E PPP3CB PPP4R1 PRAF2 PRAM1 PRDX1 PRDX2 PRDX3 PRDX4 PRDX5 PRDX6 PREP PRG4 PRKAB2 PRKACB PRKAR1A PRKAR2A PRKAR2B PRKCA PRKCB PRKCD PRKCE PRKCQ PRKCSH PRKDC PRKG1 PRKRA PRMT1 PRMT5 PRMT8 PROC PROS1 PROSER2 PRPF38B PRPH PRPS1 PRPS2 PRPSAP1 PRRT2 PRRT3 PRSS23 PRTFDC1 PSAP PSAT1 PSD2 PSD3 PSEN1 PSMA1 PSMA2 PSMA5 PSMB1 PSMB10 PSMB2 PSMB5 PSMB6 PSMB8 PSMB9 PSMC1 PSMC2 PSMC3 PSMC4 PSMC5 PSMD1 PSMD13 PSMD14 PSMD2 PSMD3 PSMD4 PSMD6 PSME1 PSME2 PSTPIP2 PTBP1 PTCD3 PTER PTGES PTGES2 PTGIS PTGS1 PTK2B PTMA PTN PTP4A2 PTPA PTPN11 PTPN12 PTPN23 PTPN6 PTPN9 PTPRA PTPRC PTPRG PTPRJ PTRHD1 PTTG1IP PTX3 PURA PVR PXDN PXN PYCR1 PYGL PZP QDPR QKI QSOX1 R3HDM2 RAB10 RAB11B RAB11FIP5 RAB13 RAB18 RAB1A RAB21 RAB23 RAB27B RAB29 RAB2A RAB31 RAB34 RAB35 RAB37 RAB3A RAB3C RAB3GAP2 RAB4A RAB5A RAB5C RAB6B RAB7A RAB8A RAB8B RABEP2 RABGAP1 RABGGTA RAC1 RACGAP1 RACK1 RAD23B RAI14 RALA RALB RANBP1 RANGAP1 RAP1B RAP1GAP2 RAPH1 RARRES2 RARS1 RASA1 RASA2 RASA3 RASAL2 RASGRF1 RASGRP2 RBBP9 RBP4 RCBTB2 RCN1 RCN2 RCN3 RDX RECQL REEP5 RELCH RELL1 RENBP RER1 RETN RETSAT RGCC RGN RGS10 RGS18 RGS4 RGS6 RGS7 RHOA RHOQ RHOT2 RIC8A RIDA RILPL1 RND2 RNF14 RNF213 RNH1 RNPEP RO60 ROCK1 ROCK2 RPE RPH3A RPL10 RPL10A RPL11 RPL12 RPL13 RPL13A RPL14 RPL15 RPL17 RPL18 RPL18A RPL19 RPL21 RPL22 RPL22L1 RPL23 RPL23A RPL24 RPL26 RPL27 RPL27A RPL28 RPL3 RPL30 RPL31 RPL32 RPL34 RPL35 RPL35A RPL36 RPL36A RPL36AL RPL37 RPL38 RPL4 RPL5 RPL6 RPL7 RPL7A RPL8 RPL9 RPLP0 RPLP1 RPLP2 RPN1 RPN2 RPS10-NUDT3 RPS11 RPS12 RPS13 RPS14 RPS15 RPS15A RPS16 RPS18 RPS19 RPS2 RPS20 RPS21 RPS23 RPS24 RPS25 RPS26 RPS27L RPS28 RPS3 RPS4X RPS4Y1 RPS5 RPS6 RPS6KA2 RPS6KA5 RPS7 RPS8 RPS9 RPSA RRAD RRAGB RRAGC RRAS RRAS2 RRBP1 RSU1 RTCA RTCB RTN4 RTRAF RUSF1 RUVBL1 S100A1 S100A10 S100A11 S100A16 S100A2 S100A4 S100A6 S100B SAA2-SAA4 SAMD14 SAMD4A SAMD9 SAMM50 SASH3 SATB2 SBDS SCAI SCAMP1 SCARB2 SCFD2 SCIN SCN1B SCO1 SCP2 SCRIB SCRN1 SCUBE3 SCYL1 SDC2 SDC4 SDCBP SDF2 SDHA SDHB SDHC SEC11A SEC13 SEC14L2 SEC22B SEC23A SEC23IP SEC24C SEC24D SEC31A SEC61A1 SEC61B SEC62 SEC63 SEL1L SELENOF SELENOP SELP SEMA3C SEPTIN10 SEPTIN11 SEPTIN6 SEPTIN7 SERBP1 SERINC1 SERPINA3 SERPINA4 SERPINB1 SERPINB3 SERPINB8 SERPINB9 SERPINC1 SERPINE1 SERPINE2 SERPINF1 SERPINF2 SERPING1 SERPINH1 SESN1 SETD7 SFRP1 SFXN1 SFXN3 SGPL1 SGTA SGTB SH3BGR SH3GL1 SH3GLB1 SH3PXD2B SHANK2 SHD SHISA6 SHMT1 SHMT2 SIRPA SKAP2 SKP1 SLC12A4 SLC12A6 SLC12A9 SLC16A2 SLC16A7 SLC1A4 SLC1A5 SLC25A1 SLC25A12 SLC25A13 SLC25A14 SLC25A20 SLC25A22 SLC25A24 SLC25A27 SLC25A3 SLC25A4 SLC25A5 SLC25A6 SLC27A4 SLC2A3 SLC30A1 SLC30A3 SLC30A7 SLC35B2 SLC38A1 SLC38A2 SLC38A3 SLC38A5 SLC39A10 SLC39A12 SLC39A14 SLC3A2 SLC43A2 SLC43A3 SLC44A1 SLC44A2 SLC4A10 SLC4A7 SLC4A8 SLC5A3 SLC67A1 SLC6A9 SLC7A1 SLC7A11 SLC7A2 SLC7A5 SLC7A6 SLC7A8 SLC9A7 SLFN14 SLIRP SLIT2 SLIT3 SLK SLMAP SMAD4 SMC1A SMC3 SMOC1 SMS SMYD5 SNAP25 SND1 SNF8 SNTB2 SNUPN SNX1 SNX12 SNX17 SNX3 SNX32 SNX5 SNX6 SOD2 SOD3 SORCS3 SORD SPAG9 SPARC SPCS1 SPCS2 SPCS3 SPHK1 SPOCK1 SPOCK2 SPOCK3 SPON1 SPP1 SPP2 SPR SPRED3 SPRR3 SPTAN1 SPTB SPTBN1 SQOR SQSTM1 SRC SRGAP2 SRI SRM SRMS SRP54 SRP68 SRP72 SRPRA SRPX SRR SRSF7 SSBP1 SSR1 SSR3 SSR4 SST ST13 ST3GAL6 STAB1 STAT1 STAT4 STAT5A STC2 STEAP3 STING1 STIP1 STK26 STK3 STK33 STK38 STK39 STMN3 STOM STOML2 STON2 STRAP STRN STRN3 STT3A STT3B STX11 STX12 STX1A STX1B STX4 STXBP1 STXBP2 STXBP3 STXBP5 STXBP5L SUCLA2 SUCLG1 SUCLG2 SUGT1 SULT1A3 SUMO2 SUN2 SUPT5H SUSD1 SV2B SYDE1 SYK SYNCRIP SYNE2 SYNGAP1 SYNGR1 SYNM SYNPO SYT1 SYT12 SYTL4 SYVN1 TAF15 TAGLN TAGLN3 TALDO1 TAMALIN TANGO2 TAOK3 TARS1 TAX1BP3 TBC1D13 TBC1D15 TBC1D17 TBC1D2 TBCB TBCE TBK1 TBXAS1 TCIRG1 TCP1 TCP11L1 TECR TES TFRC TG TGFB1 TGFB1I1 TGFBI TGM2 THBS1 THBS2 THBS4 THY1 TICAM2 TIGAR TIMM13 TIMM44 TIMP1 TIMP2 TIMP3 TIPRL TJP1 TJP2 TKFC TKT TLN2 TM9SF4 TMED10 TMED2 TMED8 TMEM109 TMEM126A TMEM163 TMEM165 TMEM33 TMEM38A TMEM43 TMEM47 TMEM65 TMOD2 TMT1B TMTC3 TMX1 TMX3 TMX4 TNC TNPO3 TNS1 TNS3 TNXB TOM1 TOMM22 TOMM34 TOMM70 TOR1A TOR1AIP1 TOR1AIP2 TOR1B TP53I11 TP53I3 TPBG TPD52L2 TPH2 TPI1 TPM1 TPM2 TPM3 TPM4 TPPP3 TRAM1 TRAP1 TRAPPC2L TRAPPC3 TREML1 TRIM3 TRIM36 TRIM9 TRIO TRIOBP TRIP10 TRPM4 TRPV2 TSPAN14 TSPAN15 TSPAN32 TSPAN33 TSPAN4 TSPAN6 TSPAN7 TSPAN9 TSPO TST TTC19 TTC27 TTC7B TTLL12 TTPAL TTYH3 TUBA1A TUBA4A TUBA8 TUBB TUBB1 TUBB3 TUBB4B TUBB6 TUBGCP3 TUSC3 TWF1 TWF2 TXLNA TXNDC12 TXNDC17 TXNDC5 TXNDC9 TXNRD1 TYMP U2AF1 UACA UAP1 UAP1L1 UBA1 UBA5 UBASH3B UBE2D3 UBE2L3 UBE2M UBE2Z UBLCP1 UBR1 UBTD2 UCHL1 UCHL3 UFM1 UGDH UGGT1 UGP2 UNC13D UPF1 UQCRB UQCRC1 UQCRC2 UQCRFS1 UQCRQ UROD USO1 USP14 USP15 USP24 USP5 USP9X UTRN VAMP1 VAMP3 VAMP5 VAMP8 VANGL1 VAPB VARS1 VASP VAT1 VAV1 VCAM1 VCAN VCP VDAC1 VDAC2 VDAC3 VGF VIM VKORC1L1 VPS11 VPS13A VPS13C VPS16 VPS18 VPS26A VPS36 VPS45 VPS4A VPS4B VPS50 VSIG4 VTA1 VTN VWA5A VWC2 VWF WARS1 WASF2 WASHC4 WASHC5 WBP2 WDR1 WDR13 WDR77 WFS1 WLS WNT5A WNT5B WSB2 XPO1 XPOT XRCC5 XRCC6 YARS1 YBX1 YES1 YKT6 YPEL5 YWHAE YWHAG YWHAH YWHAQ YWHAZ ZMPSTE24 ZNF185 ZYX ZZEF1

Column: media-1.xlsx-UpsetR_results-Unnamed_13
Genes (2102): A2M AARS1 AARSD1 ABCC1 ABCD3 ABCE1 ABCF2 ABHD14B ABHD16A ABI1 ABI3BP ABLIM3 ABR ACAA1 ACAA2 ACADVL ACAT1 ACAT2 ACLY ACO1 ACO2 ACOT13 ACOT2 ACOT7 ACOT9 ACOX1 ACP1 ACSL3 ACSS2 ACTA1 ACTC1 ACTN1 ACTN2 ACTN3 ACTN4 ACTR1A ACTR1B ACTR3 ADAM10 ADAM11 ADAM23 ADAMTS1 ADAMTS13 ADAMTS2 ADAMTS5 ADAMTSL1 ADAMTSL4 ADCY1 ADCY9 ADCYAP1 ADD1 ADD3 ADGRL2 ADI1 ADK ADPGK ADRM1 ADSS2 AEBP1 AFAP1 AFG3L2 AFP AGK AGL AGPAT1 AGPS AGRN AHCY AHCYL1 AHNAK AHSA1 AHSG AIDA AIFM1 AIMP1 AIP AK1 AK2 AK3 AK4 AKAP12 AKAP5 AKR1A1 AKR1C1 AKR1C3 AKR7A2 AKT1 ALAD ALB ALCAM ALDH16A1 ALDH18A1 ALDH1B1 ALDH1L2 ALDH3B1 ALDH4A1 ALDH7A1 ALDOA ALDOB ALG5 ALOX12 ALPL ANGPT1 ANGPTL2 ANGPTL4 ANGPTL6 ANK1 ANKFY1 ANKRD13A ANKRD24 ANKRD28 ANKS1B ANO6 ANP32B ANPEP ANTXR1 ANTXR2 ANXA2 ANXA5 ANXA6 AP1B1 AP2A1 AP2A2 AP2B1 AP2M1 AP3B1 AP3B2 AP3M2 AP3S1 APEH APMAP APOA1 APOC1 APOC3 APOE APOF APOL1 APOL2 APOM APOO APPL2 ARAF ARAP1 ARC ARCN1 ARF4 ARF6 ARFGAP1 ARFGAP2 ARG1 ARHGAP26 ARHGAP35 ARHGAP4 ARHGAP45 ARHGAP6 ARHGDIA ARHGDIB ARHGEF1 ARHGEF17 ARIH1 ARL15 ARL3 ARL6IP5 ARPC1B ARPC2 ARPC3 ARPC4-TTLL3 ARPC5 ARRB1 ASAH1 ASAP1 ASL ASMTL ASNS ASPH ASS1 ATAD3A ATAD3B ATCAY ATG3 ATIC ATL3 ATOX1 ATP11B ATP11C ATP13A1 ATP13A3 ATP1A1 ATP1B3 ATP2A3 ATP2B1 ATP2B4 ATP2C1 ATP5F1A ATP5F1B ATP5F1C ATP5F1D ATP5IF1 ATP5MF-PTCD1 ATP5MG ATP5MJ ATP5PB ATP5PD ATP5PF ATP5PO ATP6V0A1 ATP6V0D1 ATP6V1B2 ATP6V1H ATP8A1 ATRN ATXN10 ATXN2 B2M B4GALT1 BABAM1 BAG2 BAG3 BAG5 BAG6 BAIAP2 BAIAP2L1 BAK1 BAX BCAP29 BCAP31 BCAT2 BCS1L BDH2 BDNF BEX4 BICD2 BID BLVRB BPNT1 BRK1 BSG BSN BST1 BTF3 BTK BTN2A1 BZW1 C11orf68 C12orf75 C1GALT1C1 C1QA C1QB C1QBP C1QC C1R C1S C2CD4C C3 C4A C4B C4BPA C4BPB C5 C6 C6orf120 C7 C8A C8B C8G C9 CA13 CA2 CA4 CACNA2D1 CACNG3 CACNG8 CACYBP CADM1 CADM2 CADM3 CALCOCO2 CALD1 CALR CALU CAMK1 CAMK2D CAMK4 CAMKK2 CAMP CAND1 CANX CAP1 CAP2 CAPN2 CAPRIN1 CAPZB CARM1 CARMIL1 CARS2 CARTPT CASP3 CAST CAV1 CAVIN1 CAVIN2 CAVIN3 CBLN4 CBR1 CBS CCDC25 CCDC47 CCL5 CCN1 CCNYL1 CCT2 CCT3 CCT5 CCT6A CCT8 CD200 CD226 CD248 CD36 CD37 CD40 CD47 CD5L CD9 CD99L2 CDC42 CDC50A CDH10 CDH11 CDH13 CDH2 CDH5 CDH6 CDH8 CDIPT CDK5 CDK5RAP3 CELF5 CEMIP CEMIP2 CEND1 CERCAM CERT1 CETP CFH CFHR1 CFHR2 CFHR3 CFHR5 CFL1 CFL2 CFP CHCHD3 CHIA CHML CHMP1A CHMP3 CHMP4B CHMP6 CHORDC1 CHP1 CHUK CIAO1 CIAO2B CIB1 CISD2 CKAP4 CKB CLDN3 CLDN5 CLDND1 CLEC11A CLEC1B CLIC4 CLINT1 CLIP1 CLMP CLPTM1 CLTA CLTB CLTC CLU CMBL CMIP CMPK1 CMTM5 CNBP CNDP1 CNN2 CNOT12 CNP CNRIP1 CNTN1 COA7 COASY COL10A1 COL11A1 COLEC10 COLEC11 COLGALT1 COMMD8 COMP COMT COPA COPB1 COPB2 COPE COPS2 COPS3 COPS4 COPS5 COPS6 COPS7A COPS7B COPS8 COPZ1 CORO1A CORO1B CORO1C CORO6 CORO7 COTL1 COX4I1 COX5B COX6B1 COX7A1 COX7A2L COXFA4 CP CPLX1 CPN1 CPNE5 CPNE8 CPNE9 CPT1A CPT2 CRACDL CRAT CRELD1 CRH CRIP2 CRTAC1 CRTAP CRYAB CRYZ CS CSDE1 CSE1L CSK CSNK2B CSRP1 CST3 CSTA CSTB CTBP2 CTDSP1 CTHRC1 CTNNA1 CTNND1 CTPS1 CTPS2 CTSA CTSB CTSL CTSZ CTTN CUL2 CUL3 CUL4B CUTA CXCR4 CYB561 CYB5B CYB5R3 CYC1 CYCS CYFIP1 CYP1B1 CYP51A1 DAB2 DAD1 DAG1 DAP3 DARS1 DBN1 DBNL DCAF7 DCPH1 DCTN1 DCTN2 DCTN5 DDAH1 DDB1 DDR2 DDT DDX1 DDX19B DDX3X DDX3Y DDX5 DECR1 DECR2 DENND3 DENND4C DERA DERL2 DGKA DGKB DGKH DHCR7 DHRS7 DHX29 DIAPH1 DLAT DLD DLG1 DLG4 DLGAP1 DLGAP2 DMBT1 DNAJA2 DNAJB11 DNAJB4 DNAJC10 DNAJC13 DNAJC5 DNAJC7 DNASE1L1 DNM1 DNM2 DNPH1 DOC2B DOCK11 DOCK7 DOK2 DOK3 DPM1 DPP3 DPP4 DPP6 DPP9 DPYS DPYSL2 DPYSL3 DRG1 DSC1 DST DSTN DTYMK DUSP23 DYNC1H1 DYNC1I2 DYNC1LI2 DYNLL1 DYNLT1 ECE1 ECH1 ECHDC1 ECHS1 ECM1 ECPAS EDC4 EEA1 EEF1A1 EEF1D EEF1G EEF2 EFEMP1 EFEMP2 EFHD2 EFNA3 EGFR EHBP1L1 EHD2 EHD3 EHD4 EIF1AY EIF2B1 EIF2B3 EIF2B4 EIF2S2 EIF2S3 EIF3A EIF3B EIF3C EIF3D EIF3E EIF3F EIF3H EIF3K EIF3M EIF4A1 EIF4G3 EIF5 EIF5A EIF5B EIF6 ELMO1 ELMO2 ELMOD1 ELMOD2 ELOB ELOC EMC1 EMC2 EMC3 EMC7 EMILIN1 EML2 EML3 EML4 ENAH ENC1 ENDOD1 EPB41L2 EPB41L3 EPHA2 EPHX1 EPN1 EPRS1 EPS15 EPS8 ERBIN ERGIC1 ERGIC3 ERLIN1 ERLIN2 ERO1A ERP29 ERP44 ESAM ESYT1 ETFA ETFDH EVA1B EXOC3 EXOC4 EXOC5 EXOC7 EXT1 F10 F11 F11R F13A1 F2 F2R F7 FABP1 FABP5 FAF2 FAM114A1 FAM120A FAM162A FAM162B FAM3C FAP FARSA FARSB FASTKD4 FBLN1 FBXL16 FCER1G FCGBP FCGR2C FCN2 FCN3 FECH FERMT2 FERMT3 FGA FGB FGG FGL2 FH FHL1 FHL2 FHL3 FHOD1 FIS1 FKBP10 FKBP11 FKBP2 FKBP3 FKBP4 FKBP9 FLII FLNB FLNC FLOT1 FLOT2 FMNL3 FMOD FN3K FN3KRP FOCAD FOXRED1 FRMD6 FRMD8 FSCN1 FST FSTL1 FYB1 FYN G3BP1 GABBR1 GABRA1 GABRG2 GADD45GIP1 GALK1 GALNT1 GALNT2 GALNT5 GANAB GAP43 GAPVD1 GAS7 GBA1 GBE1 GBP1 GC GCA GCDH GCLM GCN1 GDI1 GDI2 GET3 GFM1 GFPT1 GFRA2 GFUS GGT1 GIPC1 GIT1 GJA1 GJB6 GK GLG1 GLIPR1 GLOD4 GLRX GLRX3 GLS GLS2 GLTP GLUD1 GMDS GMFB GNA11 GNA15 GNAI1 GNAI3 GNAQ GNAS GNAZ GNB4 GNB5 GNE GNG12 GNG13 GNG3 GNL1 GNPNAT1 GOLGA3 GOLM1 GOLPH3 GOT1 GP1BB GP5 GP6 GP9 GPC4 GPI GPLD1 GPR108 GPS1 GPX1 GPX3 GPX8 GRB2 GRHPR GRIA2 GRIA3 GRIA4 GRK6 GRN GRPEL1 GSDME GSN GSPT1 GSS GSTK1 GSTO1 GTPBP2 GUCY1B1 GUK1 GYG1 GYPC H2BC11 HABP2 HACD3 HACL1 HACL2 HADH HADHA HADHB HAPLN1 HARS1 HAS1 HBA1 HCN1 HDLBP HEATR5A HEBP1 HECTD3 HERC1 HERC4 HEXA HEXB HGFAC HIBADH HIBCH HINT1 HINT3 HK1 HK2 HLA-B HM13 HMGCS1 HMOX2 HNRNPAB HNRNPC HNRNPD HNRNPF HNRNPH1 HNRNPH3 HNRNPK HNRNPL HNRNPM HNRNPR HOMER1 HP HPCA HPCAL1 HPR HPSE HSD17B10 HSD17B11 HSD17B12 HSD17B4 HSDL2 HSP90AA1 HSP90AB1 HSP90B1 HSPA2 HSPA4 HSPA5 HSPA8 HSPA9 HSPB1 HSPBP1 HSPD1 HSPH1 HTATIP2 HTR2A HTRA1 HTT HUWE1 HYCC1 HYOU1 IARS1 IARS2 ICA1 IDE IDH3A IDH3B IER3IP1 IGBP1 IGF1 IGF2 IGF2BP2 IGF2R IGFALS IGFBP2 IGFBP6 IGLL5 IGLON5 IGSF9B IKBIP IKBKB IKBKG IL1RAP IL6ST ILK IMMT IMPDH1 IMPDH2 INHBC IPO4 IPO5 IPO7 IQGAP1 IQGAP2 IQSEC3 IRGQ ISLR ISOC2 IST1 ITGA1 ITGA2B ITGA4 ITGA5 ITGA6 ITGA7 ITGB1 ITGB3 ITGBL1 ITIH2 ITIH3 ITPA ITPKA IVD JAK1 JAM3 JCHAIN KALRN KARS1 KCNA3 KCNB1 KCNB2 KCNH1 KCNIP4 KCNJ4 KCNMA1 KDSR KHDRBS1 KIAA0513 KIAA1549L KIDINS220 KIF13B KIF23 KIF2A KIF5B KLC2 KLHL3 KLKB1 KPNA3 KPNA4 KPNA6 KPNB1 KRT14 KRT6A KRT7 KYAT3 L3HYPDH LACTB LAMB1 LAMP1 LAMP2 LARS1 LASP1 LBP LCP1 LDHA LDLR LEPROT LGALS1 LGALS3 LGALS3BP LHFPL2 LIMA1 LIMS1 LIMS2 LIN7A LINGO1 LLGL1 LMAN1 LMAN2 LMBRD2 LMCD1 LMF2 LMNA LMNB1 LMO7 LNPEP LNPK LOC102724971 LONP1 LOX LPAR1 LPL LPP LRBA LRCH3 LRP1 LRPAP1 LRPPRC LRRC17 LRRC4B LRRC59 LRRC73 LRRC75A LRRTM3 LRRTM4 LRSAM1 LRTM2 LSM12 LTA4H LTBP1 LTF LUM LY6G6F LYN LYPLA1 LYPLAL1 LYZ LZTS1 M6PR MACF1 MAGT1 MAN1A1 MAN2C1 MANF MAP1A MAP1B MAP1LC3B2 MAP2K1 MAP2K2 MAP3K10 MAP3K5 MAP4 MAP4K2 MAP4K4 MAPKAPK2 MAPRE2 MASP1 MASP2 MAT2A MBOAT2 MBOAT7 MCCC2 MCTP1 MCTS1 MCU MDH1 MDH2 MEAK7 MECR MED17 MELTF MET MFAP2 MFF MFSD1 MFSD2B MICAL2 MICOS10 MICOS13 MIEF1 MIF MIMS1 MINDY1 MINK1 MLEC MLIP MMRN1 MMS19 MOGS MPDU1 MPIG6B MPRIP MRC2 MRGPRF MRPL1 MRPL21 MRPL3 MRPL44 MRPL47 MRPL49 MRPS14 MRPS16 MRPS22 MRPS9 MSN MST1 MT-CO1 MT-CO2 MT-ND2 MT-ND4 MT-ND5 MT1F MTCH1 MTCH2 MTDH MTHFD1L MTHFD2 MTOR MTPN MTX2 MTX3 MVP MXRA7 MXRA8 MYADM MYCT1 MYDGF MYG1 MYH14 MYL12A MYL6 MYLK MYO10 MYO1B MYO1C MYO1D MYO1E MYO6 MYO9B MYOF NAA10 NAA15 NAA35 NACA NADK2 NAGK NANS NAP1L4 NAPG NAPRT NARS1 NBEAL2 NBL1 NCALD NCAM1 NCDN NCEH1 NCK2 NCKAP1 NCKAP1L NCLN NCSTN NDUFA10 NDUFA12 NDUFA13 NDUFA2 NDUFA3 NDUFA5 NDUFA6 NDUFA7 NDUFA8 NDUFA9 NDUFAF4 NDUFB10 NDUFB11 NDUFB2 NDUFB3 NDUFB4 NDUFB5 NDUFB6 NDUFB7 NDUFB8 NDUFB9 NDUFC1 NDUFC2 NDUFS1 NDUFS2 NDUFS3 NDUFS4 NDUFS6 NDUFS7 NDUFS8 NDUFV1 NDUFV2 NECAB1 NECTIN2 NEDD8-MDP1 NEK7 NEK9 NFKB2 NFS1 NGEF NHERF1 NIBAN1 NIBAN2 NIPSNAP3A NLGN4Y NME1-NME2 NME3 NNMT NNT NOMO1 NONO NPC1 NPEPPS NPLOC4 NPM1 NPTN NPTX2 NQO1 NRAS NRDC NRGN NRN1 NSF NT5DC3 NTMT1 NUCB1 NUCB2 NUCLEOLIN NUDC NUDT14 NUDT16 NUDT5 NUMB NUP93 NWD2 OAS3 OAT OGDHL OLA1 OLFM1 OLFM2 OLFM3 OLFML3 OMD OPA1 OPCML OPTN ORAI1 OSBP OSBPL8 OSTC OSTF1 OTUB1 OXA1L OXCT1 OXSR1 P2RX1 P3H1 P3H3 P3H4 P4HA1 P4HA2 P4HB PA2G4 PABPC1 PABPC4 PACSIN1 PACSIN2 PACSIN3 PAFAH1B1 PAFAH1B2 PAICS PAK2 PALLD PALM2AKAP2 PAPSS2 PARK7 PARP4 PARVA PARVB PBDC1 PBXIP1 PC PCBD1 PCBP1 PCBP2 PCK2 PCLO PCMT1 PCNA PCOLCE2 PCP4 PCSK1 PCYOX1 PCYOX1L PDCD10 PDCD6IP PDE4A PDE5A PDGFRA PDGFRB PDHA1 PDHB PDHX PDIA3 PDIA4 PDIA6 PDK3 PDLIM2 PDLIM4 PDLIM5 PDXK PDZD2 PEA15 PEBP1 PECAM1 PEF1 PELO PEPD PEX11B PF4V1 PFDN1 PFDN2 PFDN5 PFKL PFKM PFN1 PFN2 PGAM1 PGK1 PGM1 PGM3 PGP PGRMC1 PGRMC2 PHACTR1 PHB1 PHB2 PHF24 PHGDH PHLDB1 PHPT1 PI4K2A PICALM PIEZO1 PIGR PIGS PIK3CB PIK3CG PIK3R1 PIK3R4 PIP4P2 PITRM1 PKM PKN1 PLA2G4A PLAA PLAUR PLBD2 PLCB1 PLCB4 PLCD1 PLCG2 PLCL2 PLD3 PLEC PLEK PLIN3 PLOD1 PLOD2 PLOD3 PLP2 PLPP3 PLS3 PLSCR1 PLSCR4 PLXDC2 PLXNA1 PLXNA4 PLXND1 PMM2 PMPCB PMVK PNPLA6 PODXL PON1 PON2 POR POTEF PPA1 PPA2 PPARD PPEF1 PPFIBP1 PPIA PPIB PPIC PPP1CB PPP1R12A PPP1R14C PPP1R18 PPP2CB PPP2R1A PPP2R5C PPP2R5D PPP2R5E PPP3CB PPP4R1 PRAF2 PRDX1 PRDX2 PRDX3 PRDX4 PRDX5 PREP PRG4 PRKACB PRKAR1A PRKAR2A PRKAR2B PRKCA PRKCB PRKCD PRKCE PRKCQ PRKCSH PRKDC PRKG1 PRKRA PRMT1 PRMT5 PRMT8 PROC PROS1 PROSER2 PRPS1 PRPS2 PRPSAP1 PRRT2 PRRT3 PRSS23 PRTFDC1 PSAP PSAT1 PSD3 PSEN1 PSMA1 PSMA2 PSMA5 PSMB1 PSMB10 PSMB2 PSMB5 PSMB6 PSMB8 PSMB9 PSMC1 PSMC2 PSMC3 PSMC4 PSMC5 PSMD1 PSMD13 PSMD14 PSMD2 PSMD3 PSMD4 PSMD6 PSME1 PSME2 PSTPIP2 PTBP1 PTCD3 PTGES PTGES2 PTGIS PTGS1 PTK2B PTP4A2 PTPA PTPN11 PTPN12 PTPN23 PTPN6 PTPN9 PTPRA PTPRC PTPRG PTPRJ PTTG1IP PTX3 PURA PVR PXDN PXN PYCR1 PYGL PZP QDPR QSOX1 R3HDM2 RAB10 RAB11B RAB11FIP5 RAB13 RAB18 RAB1A RAB21 RAB23 RAB27B RAB2A RAB31 RAB34 RAB35 RAB37 RAB3A RAB3C RAB3GAP2 RAB4A RAB5A RAB5C RAB6B RAB7A RAB8A RAB8B RABEP2 RABGAP1 RABGGTA RAC1 RACGAP1 RACK1 RAD23B RAI14 RALA RALB RANBP1 RANGAP1 RAP1B RAP1GAP2 RAPH1 RARS1 RASA1 RASA2 RASA3 RASAL2 RASGRF1 RASGRP2 RBBP9 RBP4 RCN1 RCN2 RCN3 RDX RECQL REEP5 RELCH RER1 RETN RETSAT RGN RGS10 RGS18 RGS4 RGS6 RGS7 RHOA RHOQ RHOT2 RIC8A RIDA RILPL1 RNF14 RNF213 RNH1 RNPEP RO60 ROCK1 ROCK2 RPH3A RPL10 RPL10A RPL11 RPL12 RPL13 RPL13A RPL14 RPL15 RPL17 RPL18 RPL18A RPL19 RPL21 RPL22 RPL22L1 RPL23 RPL23A RPL24 RPL26 RPL27 RPL27A RPL28 RPL3 RPL30 RPL31 RPL32 RPL34 RPL35 RPL35A RPL36 RPL36A RPL36AL RPL37 RPL38 RPL4 RPL5 RPL6 RPL7 RPL7A RPL8 RPL9 RPLP0 RPLP1 RPLP2 RPN1 RPN2 RPS10-NUDT3 RPS11 RPS12 RPS13 RPS14 RPS15 RPS15A RPS16 RPS18 RPS19 RPS2 RPS20 RPS21 RPS23 RPS24 RPS25 RPS26 RPS27L RPS28 RPS3 RPS4X RPS4Y1 RPS5 RPS6 RPS7 RPS8 RPS9 RPSA RRAD RRAGB RRAGC RRAS RRAS2 RRBP1 RSU1 RTCA RTCB RTN4 RTRAF RUSF1 RUVBL1 S100A10 S100A11 S100A16 S100A4 S100A6 SAA2-SAA4 SAMD14 SAMD9 SAMM50 SATB2 SBDS SCAI SCAMP1 SCARB2 SCFD2 SCN1B SCO1 SCP2 SCRIB SCRN1 SCYL1 SDCBP SDF2 SDHA SDHB SDHC SEC11A SEC13 SEC22B SEC23A SEC23IP SEC24C SEC24D SEC31A SEC61A1 SEC61B SEC62 SEC63 SEL1L SELENOF SELENOP SELP SEMA3C SEPTIN10 SEPTIN11 SEPTIN6 SEPTIN7 SERBP1 SERINC1 SERPINA3 SERPINA4 SERPINB1 SERPINB3 SERPINB8 SERPINB9 SERPINC1 SERPINE1 SERPINE2 SERPINF1 SERPINF2 SERPING1 SERPINH1 SETD7 SFXN1 SFXN3 SGPL1 SGTA SGTB SH3GL1 SH3GLB1 SHANK2 SHD SHISA6 SHMT2 SIRPA SKAP2 SKP1 SLC12A4 SLC12A6 SLC12A9 SLC16A2 SLC16A7 SLC1A4 SLC1A5 SLC25A1 SLC25A12 SLC25A13 SLC25A14 SLC25A20 SLC25A22 SLC25A24 SLC25A27 SLC25A3 SLC25A4 SLC25A5 SLC25A6 SLC27A4 SLC2A3 SLC30A1 SLC30A3 SLC30A7 SLC35B2 SLC38A1 SLC38A5 SLC39A10 SLC39A14 SLC3A2 SLC43A2 SLC43A3 SLC44A1 SLC44A2 SLC4A10 SLC4A7 SLC4A8 SLC67A1 SLC6A9 SLC7A1 SLC7A5 SLC7A6 SLC7A8 SLC9A7 SLFN14 SLIRP SLIT2 SLK SLMAP SMS SMYD5 SNAP25 SND1 SNF8 SNTB2 SNUPN SNX1 SNX12 SNX17 SNX3 SNX32 SNX5 SNX6 SOD2 SORCS3 SORD SPAG9 SPARC SPCS1 SPCS2 SPCS3 SPHK1 SPOCK1 SPP2 SPR SPRED3 SPRR3 SPTAN1 SPTB SPTBN1 SQOR SQSTM1 SRC SRGAP2 SRI SRM SRMS SRP54 SRP68 SRP72 SRPRA SRPX SRSF7 SSBP1 SSR1 SSR3 SSR4 SST ST13 ST3GAL6 STAT1 STAT4 STAT5A STC2 STING1 STIP1 STK26 STK3 STK38 STK39 STMN3 STOM STOML2 STON2 STRAP STRN STRN3 STT3A STT3B STX11 STX12 STX1A STX1B STX4 STXBP1 STXBP2 STXBP3 STXBP5 STXBP5L SUCLA2 SUCLG1 SUCLG2 SUGT1 SULT1A3 SUMO2 SUN2 SUPT5H SUSD1 SV2B SYDE1 SYK SYNCRIP SYNE2 SYNGAP1 SYNGR1 SYNPO SYT1 SYT12 SYTL4 SYVN1 TAF15 TAGLN TAGLN3 TALDO1 TAMALIN TANGO2 TAOK3 TARS1 TAX1BP3 TBC1D13 TBC1D15 TBC1D17 TBC1D2 TBCB TBCE TBK1 TBXAS1 TCIRG1 TCP1 TCP11L1 TECR TES TFRC TG TGFB1 TGFB1I1 TGM2 THBS1 THBS2 THBS4 THY1 TICAM2 TIGAR TIMM13 TIMM44 TIMP1 TIMP2 TIMP3 TIPRL TJP1 TKFC TKT TLN2 TM9SF4 TMED10 TMED2 TMED8 TMEM109 TMEM126A TMEM163 TMEM165 TMEM33 TMEM38A TMEM43 TMEM65 TMOD2 TMTC3 TMX1 TMX3 TMX4 TNC TNPO3 TNS1 TNS3 TNXB TOM1 TOMM22 TOMM34 TOMM70 TOR1A TOR1AIP1 TOR1AIP2 TOR1B TP53I11 TP53I3 TPBG TPD52L2 TPH2 TPI1 TPM1 TPM2 TPM3 TPM4 TRAM1 TRAP1 TRAPPC2L TRAPPC3 TREML1 TRIM3 TRIM36 TRIM9 TRIO TRIOBP TRIP10 TRPM4 TRPV2 TSPAN14 TSPAN15 TSPAN32 TSPAN33 TSPAN4 TSPAN6 TSPAN7 TSPAN9 TSPO TST TTC19 TTC27 TTC7B TTLL12 TTPAL TTYH3 TUBA1A TUBA4A TUBA8 TUBB TUBB1 TUBB3 TUBB4B TUBB6 TUBGCP3 TUSC3 TWF1 TWF2 TXLNA TXNDC12 TXNDC17 TXNDC5 TXNDC9 TXNRD1 TYMP U2AF1 UACA UAP1 UAP1L1 UBA1 UBA5 UBASH3B UBE2D3 UBE2L3 UBE2M UBE2Z UBLCP1 UBR1 UBTD2 UCHL1 UCHL3 UFM1 UGDH UGGT1 UGP2 UNC13D UPF1 UQCRB UQCRC1 UQCRC2 UQCRFS1 UQCRQ UROD USO1 USP14 USP15 USP24 USP5 USP9X UTRN VAMP1 VAMP3 VAMP5 VAMP8 VANGL1 VAPB VARS1 VASP VAT1 VAV1 VCAM1 VCP VDAC1 VDAC2 VDAC3 VGF VIM VKORC1L1 VPS11 VPS13A VPS13C VPS16 VPS18 VPS26A VPS36 VPS45 VPS4A VPS4B VPS50 VTA1 VTN VWC2 VWF WARS1 WASF2 WASHC4 WASHC5 WBP2 WDR1 WDR13 WDR77 WLS WNT5A WNT5B WSB2 XPO1 XPOT XRCC5 XRCC6 YARS1 YBX1 YES1 YKT6 YWHAE YWHAG YWHAH YWHAQ YWHAZ ZMPSTE24 ZNF185 ZYX ZZEF1
